Paper: PMC4889015
Gene lists read by software from the paper's tables and supplementary files (Rummagene). Names were converted to human gene symbols, whatever the organism studied; row order is not kept.

Column: v1.xml-Table_2-Cytokine
Genes (15): CCL2, CCL5, CXCL10, IL10, IL13, IL15, IL17A, IL2, IL4, IL5, IL6, IL7, IL9, TNF, VEGFA

Column: v1.xml-Table_3-Cytokine
Genes (6): IL13, IL17A, IL4, IL5, IL7, TNF
